Source: Rummagene, which extracts columns of genes from supplementary tables. Genes are given as human symbols even where the study used another organism, and not in the table's order.

Genes (54): CD69, TMT1B, H3-3B, PIM3, NR4A1, SH3BGRL3, MT-CO1, BCDIN3D, SBNO2, SCGB3A1, EEF1A1, S1PR1, IFITM1, HLA-DQA1, JUN, TPSD1, RPL29, GEMIN6, GIMAP7, FTH1, FCER1A, GGH, ID3, ADAMTS2, TUBA1B, CCL5, RPL32, HBB, ZNF217, VSIG4, GNLY, HLA-DRA, GAPDH, RPL30, TXNIP, MCTP2, CCR7, G0S2, VIM, CD74, MT-CYB, FAM20A, CLU, CYP19A1, RPS26, CLDN5, LGALS1, PMAIP1, RPS3A, MID1IP1, PRDM1, RPS15A, MT-CO3, HSPA1B
Column: mmc3.xlsx-Differential_expr_clusters-All_COVID-19_vs_Healthy_Volunteers
Caption: associated with COVID-19 we analyzed gene expression at single-cell resolution (STAR Methods; Data S6; **Table S3**)  Table S3: Differential expression and pathway enrichment for CITE-seq data, related to STAR Methods and Data S6

Genes (51): RPS15A, EEF1A1, GEMIN6, SBNO2, MID1IP1, HBB, TXNIP, CCL5, GNLY, FAM20A, RPL29, FCER1A, PRDM1, GGH, ID3, S1PR1, TPSD1, PMAIP1, BCDIN3D, GIMAP7, IFITM1, GAPDH, JUN, RPL32, FTH1, TUBA1B, TMT1B, G0S2, CYP19A1, SH3BGRL3, RPL30, VIM, HSPA1B, NR4A1, SCGB3A1, CLU, ADAMTS2, H3-3B, HLA-DQA1, CCR7, ZNF217, VSIG4, RPS3A, PIM3, LGALS1, CD69, MCTP2, CLDN5, HLA-DRA, RPS26, CD74
Column: mmc3.xlsx-Differential_expr_clusters-Unnamed_1

Paper: PMC8776501
